Gene lists read by software from the paper's tables and supplementary files (Rummagene). Names were converted to human gene symbols, whatever the organism studied; row order is not kept.

Genes (36): IFIT3 CD163 FBLN1 ALOX15B PCSK5 IFIT2 SFTPA1 TIMP1 SFTPB FOXM1 SNAI2 CMKLR1 TNC C1QB CDKN3 CCNB2 MKI67 TFPI MELK BUB1 LAMP3 CXCL13 POU2AF1 CD83 CRTAM CA4 COL1A2 CDK1 MAD2L1 JUN COL3A1 KRT8 COL1A1 SFTPA2 KRT5 TOP2A
Column: mmc1.docx-0-Symbol; mmc1.docx-0-Ensembl_Gene_ID
Caption: Multimedia component 1

Paper: PMC10072980
